Paper: PMC3631314
Gene lists read by software from the paper's tables and supplementary files (Rummagene). Names were converted to human gene symbols, whatever the organism studied; row order is not kept.

Column: 401_2013_1101_MOESM3_ESM.docx-0-Genes_in_dataset
Caption: Supplementary Table S3 (DOCX 121 kb)
Genes (33): ADM, ALCAM, ANGPT2, ANGPTL4, CAV1, CCL2, CTSB, CXCL1, DGKA, ECM1, EFNB2, EGF, F3, FGF2, FOXO3, HOXB3, HOXD10, IL6, ITGB3, LGALS3, MET, MMP9, NPPA, PLAUR, PLD1, RGCC, S1PR3, SERPINE1, TEK, TNC, VASH1, VEGFA, WNT5A
